Gene lists read by software from the paper's tables and supplementary files (Rummagene). Names were converted to human gene symbols, whatever the organism studied; row order is not kept.

Genes (34): NACC1, ZEB1, ROCK2, DHX33, FGF2, SNAI2, FOXF2, VMA21, LETM1, PAK4, HMGA2, RUNX2, PLCB1, NCK1, VEGFA, ROCK1, ABCB1, FZD4, CAPN10, RUNX1T1, ARID1A, SOX4, MDM2, FLNB, HOXA13, PDCD4, CMPK1, RORA, MAPK1, ANXA3, RPS15A, HOXA5, YAP1, FN1
Column: cancers-12-01020.nxml--mRNA
Caption: sequester miR-200c, which modulates the expression of EMT regulators such as ZEB1/2 or Snail. **Table 5**  LncRNA–miRNA–mRNA regulatory tripletsFOXF2HMGA2RPS15AARID1ASurvivin[6]-VEGFRUNX1T1Pdia3SOX4YAP1HOXA5HMGA2, c-MYC, IGF2BP[132][26]RUNX2SEMA4D, PlexinB1, Tiam1, Rac/1/2/3HMGA2, c-Myc, Dicer, Imp3MAPK1[146][145,147][147][145]FZD4CAPN10[35]MCL-1NACC1ROCK1PAK4FLNBANXA3ZEB1, ZEB2VMA21HOXA13[148]HOXA5, MTSS1, PTEN, RECKCMPK[150]PLCB1[38][123]NCK1[105][152][116]RhoC, Bcl/xL, P70S6K, MMP2SNAI2FN1ZEB1[74]LETM1DHX33[84]RhoC, P70S6K, Bcl-xL, MMP2FGF2ROCK2[124]MDM2ABCB1[21][108]RORAPDCD4Sp1

Paper: PMC7225988
